Source: Rummagene, which extracts columns of genes from supplementary tables. Genes are given as human symbols even where the study used another organism, and not in the table's order.

Genes (14): CAV1 CD24 CD44 EGFR EPCAM ERBB2 ESR1 KRT18 KRT19 KRT7 MUC1 PTPRC TWIST1 VIM
Column: djn419.nxml--Unnamed_0

Paper: PMC2639293
